Paper: PMC12138084
Source: Rummagene, which extracts columns of genes from supplementary tables. Genes are given as human symbols even where the study used another organism, and not in the table's order.

Column: mmc1.pdf-2-Abbreviation
Genes (6): CD68 HMGB1 PCBP2 PTPRC SLC3A2 SLC7A11
